Paper: PMC5594496
Gene lists read by software from the paper's tables and supplementary files (Rummagene). Names were converted to human gene symbols, whatever the organism studied; row order is not kept.

Column: 12885_2017_3625_MOESM1_ESM.xls-Table_S2-Unnamed_7
Caption: Reverse Transcriptase-Polymerase Chain Reaction (RT-PCR) followed by Sanger sequencing. Expression of the housekeeping gene ABL**1**  RT-PCR primers. Table S2. RNA-seq fusion gene candidates. Table S3. BLAT results of fusion transcripts. Table S4. RNA-seq fusion gene partner candidates among the top 1000 exon-level expression breakpoints. (XLS 86 kb)
Genes (11): DDA1 DPP9 EEF2 FCF1 LYNX1 MTCH2 NADSYN1 PLXNB1 TMEM123 ZBTB46 ZNF44

Column: 12885_2017_3625_MOESM1_ESM.xls-Table_S2-Unnamed_8
Genes (12): ARAP1 CENATAC FCF1 LYNX1 MMP27 NIBAN3 NUDT19 PLIN3 PPP6R3 PRKAR2A WFDC13 ZNF554

Column: 12885_2017_3625_MOESM1_ESM.xls-Table_S3-Unnamed_3
Genes (29): B4GALT5 BCAM CATSPERB CDC42BPB CHRM3 COG7 DDA1 DSTYK FCF1 FGFR2 GALNT8 HLA-DOB LAMA3 MAML3 MVP NRG4 OGA PDE4D PKHD1L1 PLXNB1 SKP1 TDP1 TDRD9 TIAL1 TM2D1 TMEM123 UCHL3 UNC79 WFDC13

Column: 12885_2017_3625_MOESM1_ESM.xls-Table_S3-Unnamed_4
Genes (31): ASPG CCNB1 CDHR3 CLU COL9A1 COX8C EBAG9 FAM24B FBRS GNE INPP4B KCNA6 KCNIP2 LMO7 LYNX1 MMP27 NIBAN3 POU5F1 PPP2R2B PRKAR2A RBM43 SCRN3 SLC22A4 SLC34A2 SPEG TAP2 TC2N TRMT5 VRK1 WDR72 ZBTB46

Column: 12885_2017_3625_MOESM1_ESM.xls-Table_S3-Unnamed_10
Genes (32): CATSPERB CDC42BPB CDHR3 CLU COL9A1 COX8C FGFR2 GALNT8 GNE INPP4B KCNIP2 LAMA3 LMO7 LYNX1 MMP27 NIBAN3 NRG4 PDE4D PKHD1L1 PPP2R2B PRKAR2A SCRN3 SLC22A4 SLC34A2 TAP2 TDP1 TDRD9 TIAL1 TM2D1 VRK1 WDR72 WFDC13

Column: 12885_2017_3625_MOESM1_ESM.xls-Table_S3-Unnamed_13
Genes (30): CATSPERB CDC42BPB CDHR3 CLU COL9A1 COX8C FGFR2 GALNT8 GNE INPP4B KCNIP2 LAMA3 LMO7 MMP27 NIBAN3 NRG4 PDE4D PKHD1L1 PPP2R2B PRKAR2A SCRN3 SLC22A4 SLC34A2 TDP1 TDRD9 TIAL1 TM2D1 VRK1 WDR72 WFDC13
